Gene lists read by software from the paper's tables and supplementary files (Rummagene). Names were converted to human gene symbols, whatever the organism studied; row order is not kept.

Genes (21): MYBL2, HMGB2, DEK, CCND1, TYMS, MCM4, AURKA, BUB1, ZWINT, TOP2A, FEN1, H2AZ1, PCNA, MCM2, MCM3, CCNB1, MCM5, MKI67, MCM6, E2F1, FOXM1
Column: Table_1.xlsx-Supplemetary_Table_2-Supplementary_Table_2_List_of_genes_for_functional_modules
Caption: accession numbers of all of these samples with other detailed information are listed in **Supplementary Table S1**  Click here for additional data file

Genes (15): KLRF1, KLRK1, GZMB, FASLG, CTSW, KLRB1, KLRD1, CST7, NKG7, GZMA, GNLY, HCST, ADGRG1, PRF1, ITGB1
Column: Table_1.xlsx-Supplemetary_Table_2-Unnamed_1
Caption: accession numbers of all of these samples with other detailed information are listed in **Supplementary Table S1**  Click here for additional data file

Genes (8): CTLA4, BTLA, HAVCR2, LAYN, TIGIT, CD160, LAG3, PDCD1
Column: Table_1.xlsx-Supplemetary_Table_2-Unnamed_2
Caption: accession numbers of all of these samples with other detailed information are listed in **Supplementary Table S1**  Click here for additional data file

Genes (534): VAMP2, HSPE1, HSPD1, TXNRD1, VRK1, HLA-F, POLR3K, RBBP7, SSRP1, POMP, YEATS4, CCT8, PLAC8, GIMAP4, LIG1, RBL2, TUBA1B, ZYX, CD84, CIRBP, HMOX1, APMAP, BIRC5, SNRPF, SIVA1, ARPC5, R3HDM4, NOP56, AHCY, PARK7, LRR1, YWHAQ, TXNL4A, CARHSP1, HPRT1, UBE2T, SLC43A3, RPS29, KLRG1, CD38, RRM1, STMN1, ATAD2, PMVK, SUPT16H, TEX30, MCMBP, GMPS, ASF1B, PRR11, DHFR, TMEM106C, SNRPA1, ANAPC15, LAG3, STOM, CPNE2, HIRIP3, BAZ1B, PRDM1, RTP4, CXCR3, EZH2, SHMT1, MRPL52, SNRNP25, RFC4, FXYD2, CENPE, PA2G4, DSN1, RAD21, PAG1, CCL4, CDC20, GMNN, CENPU, SMC3, LDHA, JPT1, PNRC1, TAGAP, HINT2, LGALS3, CCL5, NOP53, H2AC17, HMGB2, MCM2, CD69, MCM5, HLA-E, SFPQ, EBNA1BP2, PSMB5, CEBPD, RPS4Y1, STK17A, MYBL2, RPL22L1, HDGF, PSMA3, UBASH3A, OXCT1, HSBP1, HMGB3, IL7R, PSMG1, HMGB1, CENPF, SYTL1, ATIC, DHRS7, PSME2, LSM2, CD27, COPS3, EOMES, POLD3, MRPL12, VDAC1, HSP90AA1, RRM2, CLIC3, NUF2, DYNC2I2, LSM4, NCAPD2, PDIA6, CTSW, SH2D1A, SAE1, MCM7, ODC1, CALR, EBP, ITM2B, DUSP2, TKT, FH, DTYMK, STIP1, ANXA2, PRPF19, MBP, HNRNPAB, NFKBIA, CDCA7, PSMA2, CNN2, PTMA, MAGOHB, PCED1B, MKI67, C1QBP, DEK, CHAF1A, ETFB, HOPX, CORO1B, TRAP1, ATAD5, KPNA2, FANCI, CBLB, CKAP5, SNAP47, HSPH1, ANXA5, MRPL27, TNFRSF14, PCNA, GZMA, SIRPG, MT2A, HLA-DMA, CD37, ZWINT, UBE2C, PPM1G, SNRPE, BCL3, PKM, MZT2B, ENO1, C11orf98, SELL, NME2, CCT5, PAICS, HCST, SLFN5, NCAPG, MRPL39, EFHD2, HBS1L, PHF19, SYNCRIP, MAD2L1, SNRPB, AIF1, RFC2, STING1, ANAPC11, NCAPH2, GAPDH, CLTA, CALM3, IFITM1, PSMB2, ANP32E, VIM, BRCA1, MRPL18, KIF22, HAVCR2, GALM, MRPL23, ANXA1, BAK1, PAXX, CYTH1, CBX3, HNRNPLL, NCAPD3, CD59, LBR, ACTG1, ELOC, CLN6, CCDC34, PSMD1, LGALS1, SMC1A, SPTBN1, GLRX5, CBX5, CDKN2A, TK1, TYMS, DNM2, MTHFD2, TACC3, DUT, BARD1, TFDP1, LYST, TIMM8B, GBP5, UHRF1, MACROH2A1, NUCB2, H2AZ2, CCT6A, RPS27, BOLA3, PSMA4, DSTN, TUBB4B, CENPW, HLA-DRA, YWHAE, MT-ND4, NUSAP1, KNL1, TOPBP1, CDKN3, HSP90B1, COTL1, HACD3, TPM4, SRSF3, HELLS, DNPH1, RANBP1, PVRIG, LMNB1, RRP7A, IDH2, IL10RA, TROAP, TCF19, CRIP1, HAT1, ACOT7, SET, GNLY, H1-5, CCT2, JUNB, PRKDC, TALDO1, ASPM, DAZAP1, ITGAE, CENPN, SLC25A5, GZMH, SLBP, KLRK1, CD82, MPDU1, MCM4, ACP5, RAD23B, DLGAP5, HNRNPD, ZFP36, NDC80, ACTL6A, PGK1, UQCC2, FGFBP2, DENND2D, RUVBL2, GGCT, GINS2, H1-3, MRTO4, CENPM, LSM3, USP1, FCMR, THOC3, UBE2S, MRPL51, TUBB, DNAJC4, ATP5F1B, HAUS1, FEN1, KLF6, PDCD4, NDUFB3, DDX39A, DDX5, LSM5, PTTG1, CMC1, TCP1, KIFC1, EIF4A2, COX5A, ADSL, CKS1B, TC2N, GZMK, ILF2, CDK4, CENPH, GOT2, EXOSC9, MYL6B, RAD51, PPA1, SHMT2, TXN, POLR2H, WDR76, RAD51C, MRPL17, CEP55, ANP32B, TMPO, NUDT1, IMPDH2, ZFP36L2, TPI1, PARP8, CHI3L2, DNAJC9, GZMM, HSP90AB1, TSC22D3, SUB1, TIMD4, PAFAH1B3, TXNDC17, HMGN2, TOX, NASP, TPX2, PCLAF, PRIM2, SMS, NANS, GGH, NUP37, LIMD2, NCAPH, KIF20B, CACYBP, PRDX1, PPIF, ITGB1, FABP5, POLD2, CD28, HNRNPA2B1, IER2, NSD2, DNMT1, LRRC59, RBBP8, FASLG, S1PR4, NUDT21, SMC2, GNB4, GBP2, RAN, H2AZ1, DPP3, PPIH, CDK2AP2, SIT1, TUBA1C, CCNB2, NAP1L1, COX8A, RASSF1, ACAT2, YPEL3, PSAT1, EPSTI1, CDT1, PTMS, RABL6, ANKRD12, ZFP36L1, MT1E, BZW2, CST7, NKG7, MRPS33, ATP5MC3, SIGIRR, MRPL13, TMEM167A, MCUR1, DGKA, TXNIP, ISG15, H4C3, CSE1L, HAUS4, DECR1, KLRD1, PIM2, SNF8, ID2, TESPA1, EXOSC8, NDUFV2, PBXIP1, ADGRE5, P2RY10, CKAP2, LIMS1, RPA3, TOMM40, TIMM10, EXOSC3, COX20, CCNB1, SDF2L1, GIMAP6, CX3CR1, TOP2A, ITGB3BP, CLSPN, YBX1, MCL1, CHEK1, PSMA5, RNASEH2B, RPL26L1, CCDC167, LAIR2, MT-ND2, MCM3, TIMELESS, SPSB3, AURKB, H1-2, SMC4, SLIRP, CDCA4, SKA2, NABP2, TIGIT, CCNA2, MCM6, CD74, HADH, RNASEH2A, CXCR6, MTHFD1, SAMHD1, RPL39L, N4BP2L2, GIMAP5, SPATS2L, POP4, YWHAH, HMGA1, MZT2A, MZT1, KLRB1, BANF1, PGAM1, H2AX, NUCKS1, PDCD1, SNRPD1, MRPL37, TUBG1, CXCR4, FKBP1A, IFI27L1, PRDX3, BCL2L12, EIF4A3, CKS2, RPS27L, SNRPG, EEF1B2, CHCHD2, DCTPP1, CD7, DTL, GTF3C6, BTG1, SLC1A5
Column: Table_1.xlsx-Supplementary_Table_6-Unnamed_6
Caption: accession numbers of all of these samples with other detailed information are listed in **Supplementary Table S1**  Click here for additional data file

Paper: PMC9757161
